Paper: PMC7612959
Source: Rummagene, which extracts columns of genes from supplementary tables. Genes are given as human symbols even where the study used another organism, and not in the table's order.

Column: ccr-21-1643_supplementary_table_2_supp2.xlsx-Early_somatic-Gene
Caption: Click here for additional data file
Genes (5): RAD51C, BRCA1, TP53, PTEN, NF1

Column: ccr-21-1643_supplementary_table_2_supp2.xlsx-Late_somatic-Gene
Caption: Click here for additional data file
Genes (6): PIK3CA, PALB2, KRAS, PTEN, BARD1, TP53
